Source: Rummagene, which extracts columns of genes from supplementary tables. Genes are given as human symbols even where the study used another organism, and not in the table's order.

Genes (79): ALX1, ALX4, ARX, BARX2, BCL11B, CAD, CDX1, CREM, DLX1, DLX2, DLX3, DLX5, DLX6, DMRT1, ELF3, ELF5, EMX2, EN1, FOS, FOXA2, FOXC1, FOXC2, FOXD3, FOXE1, FOXF2, GBX2, HHEX, HNF1B, HOXA1, HOXB7, HOXC8, HOXD11, IRF1, IRF2, JDP2, KLF10, KLF15, LHX1, LHX2, LHX4, LHX9, LMX1A, LMX1B, MEF2A, MEF2C, MEF2D, MEIS1, MEIS2, MEOX1, MGP, MNX1, MSX1, MSX2, NOBOX, NOTO, NR1D2, NR1H4, NR4A1, NR5A2, ONECUT1, ONECUT3, OTP, PHOX2B, POU3F1, POU3F2, POU3F3, POU6F2, PRRX1, RFX2, RREB1, SHOX, SHOX2, SOX10, SOX4, SOX5, SOX9, SP5, TLX2, TRPS1
Column: 12864_2025_11654_MOESM5_ESM.xlsx-Stage-specific_motif-Table_S3_Motif_enrichment_analysis_for_promoters_of_stage-specific_PCGs

Genes (39): ALX1, ALX4, BCL11B, CAD, CDX1, DLX2, DLX3, DLX5, DLX6, DMRT1, ELF5, EMX2, EN1, FOXC1, FOXC2, HOXA1, HOXC8, HOXD11, LHX2, LHX9, LMX1B, MEIS1, MEIS2, MEOX1, MNX1, MSX1, MSX2, NOBOX, ONECUT1, POU3F3, PRRX1, RFX2, SHOX2, SOX4, SOX5, SOX9, SP5, TLX2, TRPS1
Column: 12864_2025_11654_MOESM6_ESM.xlsx-Cluster1-Table_S4_The_correlation_of_TFs_and_their_targeted_PGCs_in_each_cluster_during_breast_muscle_development

Genes (50): ARC, BMP2, BMP7, BMP8A, CFC1, CNTN4, CNTN6, EMB, EPHA4, EVX1, FGF8, GATA3, GDF5, GLI1, GREM1, GSC, HAND1, HAND2, HEY2, HOXC10, HOXC9, HOXD10, HOXD12, IRX1, IRX2, IRX4, ISL1, LEF1, MDK, PITX1, PTCH1, ROBO1, ROR2, RSPO2, RUNX2, SATB2, SHH, SOSTDC1, TBX18, TBX4, TBX5, TFAP2A, TWIST1, WNT11, WNT2B, WNT3A, WNT5A, WNT7B, ZIC1, ZIC3
Column: 12864_2025_11654_MOESM6_ESM.xlsx-Cluster1-Unnamed_1

Genes (6): HTR4, MICALL1, RASL10B, SMYD1, TRPM8, WIPF3
Column: 12864_2025_11654_MOESM6_ESM.xlsx-Cluster2-Unnamed_1

Genes (15): CACNA2D1, CAPN3, CASQ2, DMD, FHOD3, HOMER1, KCNMA1, LMOD2, LMOD3, MYBPC1, MYOCD, MYOM2, SSPN, TMOD1, TNNT3
Column: 12864_2025_11654_MOESM6_ESM.xlsx-Cluster4-Unnamed_1

Genes (5): HHEX, IRF2, KLF10, NR4A1, SOX10
Column: 12864_2025_11654_MOESM6_ESM.xlsx-Cluster5-Table_S4_The_correlation_of_TFs_and_their_targeted_PGCs_in_each_cluster_during_breast_muscle_development

Genes (20): ACSS2, ADHFE1, AGTR1, AGTR2, AK1, ASAH2, BNIP3, CARNS1, CFTR, CRH, DCT, GATB, HGF, HYAL1, IDH2, P2RX7, PMEL, PRKN, SDC4, SNCA
Column: 12864_2025_11654_MOESM6_ESM.xlsx-Cluster5-Unnamed_1

Genes (8): ARX, CREM, FOS, FOXD3, IRF1, KLF15, MGP, NR1D2
Column: 12864_2025_11654_MOESM6_ESM.xlsx-Cluster6-Table_S4_The_correlation_of_TFs_and_their_targeted_PGCs_in_each_cluster_during_breast_muscle_development

Genes (56): ACO2, ADIPOQ, AGL, ATP5MG, ATP5PD, CHCHD10, CHCHD2, COX5A, COX6A1, COXFA4, CYCS, ETFA, ETFDH, GAPDH, IDH3B, LDHA, MDH2, ME3, NDUFA1, NDUFA12, NDUFA2, NDUFA5, NDUFA6, NDUFA7, NDUFA9, NDUFAB1, NDUFB10, NDUFB2, NDUFB3, NDUFB5, NDUFB6, NDUFC2, NDUFS1, NDUFS3, NDUFS7, NDUFS8, NDUFV3, NIPSNAP2, OGDH, PGAM1, PGM1, PHKB, PHKG1, PPP1R3C, SDHA, SLC25A12, SLC25A4, SOD2, SUCLA2, SUCLG1, UGP2, UQCR11, UQCRB, UQCRC2, UQCRFS1, UQCRQ
Column: 12864_2025_11654_MOESM6_ESM.xlsx-Cluster6-Unnamed_1

Genes (70): A1CF, A2M, ACOD1, AGR2, AGT, AKR1E2, APOB, C8A, CARMIL3, CCDC142, CEBPA, CHADL, COL16A1, COL2A1, CPB2, CROCC, DEDD, EDN3, EDNRB, EIF5A, EMILIN1, ERH, F8A3, FCSK, FLNA, FOXF1, GHDC, GOLIM4, HBE1, HGH1, IHH, IKBKG, IL20RA, ISL1, KIT, LIPC, LRRC71, MATN1, MATN4, METTL21A, MRPL49, MTERF4, MYL10, MZT1, NCKAP5L, NPPA, NUTF2, PAX3, PCBD1, PEX11B, PFDN4, PMVK, POLR3C, PRELID3B, RNF215, SCUBE2, SERPINA10, SHOX2, SLCO1B3, SOX9, SPTBN2, SYT4, THBS1, TKFC, TNC, TP53I3, UBB, UNC5C, VPS9D1, WDR6
Column: 12864_2025_11654_MOESM7_ESM.xlsx-E09-Table_S5_Stage-specific_DEGs_between_breast_muscles_of_Silkies_and_Wenchang_chickens_at_each_time_point

Genes (59): AANAT, ABCB11, ABCC2, ABCD4, AKAP9, ANKRD26, ANKRD60, ASIC5, ATP2C2, BATF3, BPIFB3, CACNG2, CBLN1, CCDC39, CCNT2, COL13A1, CYP3A4, EGR3, ERC2, FAM13C, FGF12, IGFALS, ITGA6, LRCH1, MBL2, MED12L, MEGF6, NES, OBSL1, PCDH15, PEX5L, PIGG, PLG, POU1F1, PPFIBP2, PPP2R2C, RAPSN, RORA, RPE65, SCN3A, SDR42E2, SEC16B, SGPP2, SHANK2, SIK3, SORBS2, SRCIN1, SRRM4, STRBP, SYNPO2L, TMC1, TMT1A, TRIM27, TUSC3, UPB1, VRTN, VWA3A, ZBTB40, ZFYVE28
Column: 12864_2025_11654_MOESM7_ESM.xlsx-E13-Table_S5_Stage-specific_DEGs_between_breast_muscles_of_Silkies_and_Wenchang_chickens_at_each_time_point

Genes (157): ABCC5, ABI3BP, AIRE, ANKDD1B, ANKRD55, ARHGAP17, ARHGAP39, ATCAY, ATXN7L1, BAZ2B, BCAS1, BCL2L10, BRD4, BTBD17, C3, CACNB2, CALCA, CAMK2B, CCDC112, CCDC60, CCDC91, CCR4, CD247, CLVS1, CMYA5, CNTN2, CNTNAP4, COL3A1, CPNE9, CWH43, DDC, DDX60, DGKH, DIRAS2, DMTN, DOCK3, DPP4, DPT, DYNC2I1, EML3, ENO2, EPGN, EPHA8, ERICH1, EYA1, F10, FBXL13, FMR1NB, FNDC1, FOLR3, FRMD8, FUT9, FZD4, GABRR3, GCLC, GDAP1L1, GLRA2, GOLGA4, GP1BB, GPHN, HDC, HEPACAM, HIF1A, HNF1A, HS3ST5, IL36R, INSYN1, IRF5, ITIH2, JAKMIP3, JARID2, KCNQ5, KDM6A, KIFBP, LAMA3, LEKR1, LIPE, LRRC43, LRRC66, LUC7L3, MEF2D, MILR1, MLPH, MME, MPP4, MRAP, MRTFB, MTFMT, MTNR1A, MYH7B, MYL3, NANOS3, NFIC, NMNAT3, NOL4L, NOX1, NOX3, NRCAM, OCA2, OIT3, OPLAH, OPN1LW, OR52L1, OTOF, OVCH1, PDE2A, PIK3CB, PIWIL1, PLK3, PMEL, PNISR, POLG2, POLR3G, PPP1R1B, PRG4, PROSER1, RAB38, RASGEF1A, RASGRF1, REC8, RFX4, RGS22, RHOF, RIMBP2, ROPN1L, RPGR, SCG2, SGO2, SH2D6, SIPA1, SLC24A4, SLC35D2, SLC38A11, SLC45A2, SLC5A1, SOX10, SPATA22, ST6GALNAC2, STMN3, SUSD3, TIMCC, TMEM255B, TNNC1, TNS2, TRPM1, TRPV3, TTLL7, TTN, TYRP1, UNC13A, UNC80, UNKL, WASHC2C, WDR19, XKR6, YJU2B, ZNF804A
Column: 12864_2025_11654_MOESM7_ESM.xlsx-E17-Table_S5_Stage-specific_DEGs_between_breast_muscles_of_Silkies_and_Wenchang_chickens_at_each_time_point

Genes (78): ACBD4, ACOT11, APLN, BCO1, CCDC28B, CCDC57, CFD, CHCHD10, CISD3, CSRP1, CYP4F11, DBI, DCT, DMAC2, DNAJC19, DNLZ, EIF3M, FABP3, FAM162A, FBXO30, FKBP3, GADD45GIP1, GKAP1, GPNMB, HABP2, HINT2, HOMER2, HPGDS, HSCB, HSDL2, HSPB9, HYPK, LAMTOR1, LAMTOR2, MAK, MC1R, MLANA, MRPL12, MRPL18, MRPL33, MRPL9, MRPS15, NAPA, NDUFB10, NDUFS5, NDUFS7, NME2, NMRK2, OSGEPL1, PLIN5, POLR3K, POP5, PSENEN, PTGES3L, PVALB, RAD23A, RBM38, RGS11, RPL17, RPL36, RPS17, SEC11C, SH2B1, SHISA4, SLC25A34, SLC35E4, SLC5A6, SNRNP25, SOD2, SURF6, TCF15, TCTA, TMEM141, TMUB1, TXNL1, UBALD2, UQCR10, USHBP1
Column: 12864_2025_11654_MOESM7_ESM.xlsx-E21-Table_S5_Stage-specific_DEGs_between_breast_muscles_of_Silkies_and_Wenchang_chickens_at_each_time_point

Genes (16): ARX, DLX3, DLX6, EN1, HOXA2, HOXB3, HOXB8, HOXD3, LHX2, LHX6, MEOX1, MITF, MSX2, POU6F1, TFAP2A, TFAP2B
Column: 12864_2025_11654_MOESM8_ESM.xlsx-Motif-Table_S6_Motif_enrichment_analysis_for_promoters_of_stage-specific_DEGs_in_breast_muscle_melanin_deposition_process; 12864_2025_11654_MOESM9_ESM.xlsx-sequences-Table_S7_The_correlation_of_stage-specific_DEGs_and_TFs_with_crucial_roles_in_breast_muscle_melanin_deposition_process

Genes (14): DCT, EDN3, GPNMB, KIT, MLANA, MLPH, OCA2, PAX3, PMEL, SLC45A2, SOX10, STAP2, TRPM1, TYRP1
Column: 12864_2025_11654_MOESM9_ESM.xlsx-sequences-Unnamed_1

Genes (14): ARX, DCT, GPNMB, GPR143, MLANA, MLPH, OCA2, PAX3, PMEL, SOX10, SOX9, TFAP2B, TRPM1, TYRP1
Column: 12864_2025_11654_MOESM10_ESM.xlsx-Sheet1-Table_S8_The_correlation_between_stage-specific_DEGs_and_melanin_content_in_breast_muscle

Paper: PMC12070674 (part 2 of 2)
